Paper: PMC8213695
Gene lists read by software from the paper's tables and supplementary files (Rummagene). Names were converted to human gene symbols, whatever the organism studied; row order is not kept.

Column: 41467_2021_24051_MOESM8_ESM.xlsx-ST5_Variant_lookup-Unnamed_4
Caption: large Icelandic whole genome sequence dataset combined with Danish exome sequencing data (Supplementary Data **5**)  Supplementary Data 5
Genes (26): ABCD4 ASIP CD320 CLYBL CTLA4 CUBN FUT2 FUT6 IFIH1 IL2RA INS MC1R MMAA MMACHC MMUT PTPN22 SH2B3 SKAP2 SPATA13 TCN1 TCN2 TPO TSHR TYR UBASH3A VAV3

Column: 41467_2021_24051_MOESM4_ESM.xlsx-ST2_coloc-Unnamed_3; 41467_2021_24051_MOESM4_ESM.xlsx-ST2_coloc-Unnamed_4
Caption: causal SNPs at each associated locus were determined using the standard approximate Bayesian finemapping approach**1**  Supplementary Data 1
Genes (19): C4B CCHCR1 CFAP36 DCLRE1B DDX39B GPANK1 HLA-DMA HLA-DOA HLA-DPA1 HLA-DQB1 HSD17B8 IL2RA LST1 PHTF1 PNPT1 PSMB9 SLC44A4 TAP2 WHR1
